Paper: PMC7039988 (part 4 of 5)
Source: Rummagene, which extracts columns of genes from supplementary tables. Genes are given as human symbols even where the study used another organism, and not in the table's order.

Column: 41598_2020_60127_MOESM2_ESM.xlsx-Supplementary_Table_S3-KIRC
Caption: Supplementary Information 2
Genes (309): ABCC2, ACLY, ACTG1, ADAR, AKAP8, AKT1, ATF3, ATF4, ATP1A1, AZIN1, B2M, BAG3, BAX, BCAP29, BCAP31, BCL2, BCL2L1, BCL2L11, BIN1, BST2, BTRC, CALU, CANX, CAPN1, CASP8, CCAR2, CCDC106, CCND1, CDC34, CDC5L, CDK1, CDK4, CDKN1A, CDT1, CENPA, CHUK, COX4I1, CPSF6, CREBBP, CRYAB, CTCF, CTNNB1, CYB5R3, DDX1, DDX3X, DDX5, DHX36, DHX9, DKC1, DNAJB4, DTNBP1, EEF1A1, EGLN1, EIF3A, EIF3B, EIF3C, EIF3D, EIF3F, EIF3G, EIF3H, EIF3I, EIF4G1, EIF4H, EIF6, ELAVL1, ELF4, ENO1, EP300, EWSR1, EZR, FAM120A, FBP1, FBXW8, FEN1, FIS1, FKBP8, G3BP1, GABBR1, GADD45GIP1, GAPDH, GIT2, GNL3, GPS2, GPX4, GRB2, H1-10, H1-2, H2AC4, H2AX, H2BC21, H3C1, H3C6, H4C1, HDAC1, HDAC3, HINT1, HLA-B, HMG20B, HMGA1, HMGA2, HNRNPA1, HNRNPA2B1, HNRNPA3, HNRNPAB, HNRNPC, HNRNPD, HNRNPDL, HNRNPF, HNRNPH1, HNRNPH2, HNRNPK, HNRNPL, HNRNPM, HNRNPR, HNRNPU, HNRNPUL2, HP1BP3, HSP90AB1, HSP90B1, HSPA4, HSPA5, HSPA8, HSPB1, HSPB8, HSPBP1, HTRA2, IGF2BP2, IL32, ILF2, ILF3, IMMT, IRAK1, IRF1, JUN, KARS1, KHSRP, LARP1, LARP7, LDHA, LDHB, LDOC1, LIG4, LMAN1, LMNA, LRPPRC, MAPK1, MAPK3, MATR3, MCM7, MCM9, MDM2, MEPCE, MRPL37, MRPS22, MRPS23, MRPS35, MRPS7, MRPS9, MTF1, MTOR, MYC, MYD88, NAP1L4, NCBP1, NCOA1, NDRG1, NF2, NHERF1, NME7, NONO, NOP56, NPM1, NPM3, NRP1, NUCLEOLIN, OAZ1, ODC1, OPTN, P4HA2, P4HB, PA2G4, PABPC1, PCBP1, PCNA, PDIA3, PDIA4, PEA15, PFDN1, PFDN2, PFDN4, PFDN5, PFKM, PFKP, PHLPP1, PINK1, PKN1, PLCG1, PLD1, PLEC, PPIB, PRDX6, PRKCD, PRPF19, PSEN1, PSMA1, PSMC1, PSMC4, PSMD2, PSMD9, PTBP1, PTCD1, PTCD3, RAD23B, RALY, RB1, RBM14, RBMX, RGCC, RNF115, RNF14, RPL10, RPL10A, RPL10L, RPL14, RPL21, RPL23, RPL24, RPL26, RPL27, RPL28, RPL3, RPL31, RPL36, RPL37A, RPL5, RPLP0, RPLP2, RPN1, RPS14, RPS15, RPS15A, RPS16, RPS17, RPS18, RPS20, RPS21, RPS23, RPS25, RPS26, RPS29, RPS3, RPS3A, RPS4X, RPS6, RPS6KA3, RPS7, RPS9, RPSA, RRP1B, RRS1, RSL1D1, SAFB, SCD, SDHA, SFPQ, SIRT6, SKP1, SNW1, SOD1, SP1, SRRM2, ST13, SUMO2, SYNC, SYNCRIP, TAF1, TAPBP, TARDBP, TMPO, TNFAIP3, TNIP1, TOMM20, TOMM22, TOMM40, TPI1, TRIM28, TSR1, UBA52, UBC, UBQLN1, UBQLN2, UQCRC2, USP2, VAPA, VCP, VDAC1, VDAC2, VEGFA, VIM, XIAP, XPNPEP3, XRCC6, XRN2, YAP1, YWHAQ, YWHAZ, ZFP36, ZFR, ZNF668

Column: 41598_2020_60127_MOESM2_ESM.xlsx-Supplementary_Table_S3-KIRP
Caption: Supplementary Information 2
Genes (82): AKT1, ATP1A1, BAG3, BAX, BCAP31, BCL2L1, BIN1, CCND1, CRYAB, CS, CTNNB1, CUL3, DFFA, DHFR, EFTUD2, EIF4A2, EIF4G2, FBP1, FIS1, FLOT2, G6PD, GDI2, GGA3, GRB2, GSTA2, GSTA4, HDAC1, HGF, HNRNPD, HNRNPH2, HSF1, HSP90AB1, HSPA8, HSPB1, HSPB8, HSPD1, HUWE1, IGBP1, IRS4, ITGA3, LBH, LGALS8, MAPKAPK5, MET, MME, MMGT1, MVP, MYC, NDUFB10, NDUFB11, NUCLEOLIN, PARP4, PGM2, PNPT1, PPM1A, PRKD1, PSMA3, RAB2A, RANBP9, RPL21, RPL23, RPL27, RPL36, RPL37A, RPS4X, RPS9, RPSA, S100A11, SF3A3, SIRT3, SNW1, SOCS1, SPIN1, TMEM109, TRAPPC1, TRAPPC12, TRAPPC2L, UNG, VDAC1, VEGFA, XRCC5, YWHAQ

Column: 41598_2020_60127_MOESM2_ESM.xlsx-Supplementary_Table_S3-LIHC
Caption: Supplementary Information 2
Genes (365): AAMP, ABCC2, ACACA, ACTG1, AGXT, AIFM1, AIP, AIRE, AKR1B10, AKT1, ALK, AMFR, ANAPC5, ARF1, ASAP1, ASS1, ATP1B1, ATXN1, ATXN2, AURKB, BAG3, BAG6, BCAP29, BCAP31, BCL2L1, BIN1, BIRC2, BMI1, BRAF, BRCA1, BSG, BTRC, CACYBP, CALR, CANX, CASP8, CAT, CCNB1, CCNDBP1, CDC34, CDC37, CDC37L1, CDC5L, CDH1, CDK1, CDK7, CDK9, CHORDC1, CHRM3, CHST15, COPB1, COPS5, COX6B1, CRBN, CSNK2A1, CSNK2B, CTCF, CTNNB1, CTR9, CUL3, DAD1, DDB1, DDOST, DHFR, DNAJA1, DNAJB11, DNAJC10, ECH1, ECI2, EDEM1, EDEM3, EDF1, EED, EEF1A1, EEF1G, EGLN1, EIF2AK3, EIF4G1, EIF5A, EIF6, ENO1, EP300, ERG, ERLEC1, ERLIN2, ERN1, FANCC, FAU, FBL, FBP1, FBXO33, FBXO6, FBXO7, FIS1, FKBP4, FKBP5, FN1, FTH1, FTL, FUS, G3BP1, GAPDH, GGA1, GGA3, GLUL, GNAI2, GNL3, GPI, GRB2, GSPT1, GSPT2, GSTO1, H1-0, H1-2, H2AX, H2BC26, HDAC1, HDAC6, HERC2, HGH1, HINT1, HNRNPA1, HNRNPA3, HNRNPD, HNRNPK, HNRNPR, HNRNPU, HSF1, HSP90AB1, HSP90B1, HSPA1A, HSPA5, HSPD1, IL32, ILF3, IRF1, ISG15, IVNS1ABP, KEAP1, KPNA7, LDLR, LEO1, LIG4, LMAN1, MAEL, MAP3K5, MAP4, MAPK7, MCCC2, MCL1, MDC1, MDM2, MECP2, METTL21A, MLLT3, MTOR, MYB, MYBBP1A, MYD88, NANS, NCOA4, NDRG1, NDRG2, NDUFB11, NDUFB7, NDUFS3, NDUFS5, NDUFS6, NF2, NFX1, NHERF1, NOP2, NOP56, NPM1, NR3C1, NUCLEOLIN, NUDC, OS9, P4HB, PA2G4, PABPC1, PAG1, PAIP1, PAIP2, PAN3, PARK7, PARP1, PAWR, PCBP1, PCBP2, PCNA, PDCD4, PDIA3, PDIA4, PDIA6, PEX5, PHLPP1, PLD1, PLD2, POMP, POU2F1, PPIB, PPID, PPP5C, PRDX1, PRDX2, PRDX4, PRDX5, PRDX6, PRKCD, PRKDC, PRPF19, PSMA1, PSMA2, PSMA3, PSMA4, PSMA5, PSMA6, PSMB1, PSMB2, PSMB4, PSMB6, PSMB7, PSMB8, PSMB9, PSMC2, PSMC3, PSMC5, PSMD1, PSMD12, PSMD13, PSMD14, PSMD2, PSMD3, PSMD6, PSMD7, PSMG2, PTGES3, RBM39, RBM8A, RING1, RPA2, RPL10, RPL10A, RPL10L, RPL11, RPL12, RPL13, RPL13A, RPL14, RPL17, RPL18, RPL18A, RPL19, RPL21, RPL23, RPL23A, RPL24, RPL26, RPL26L1, RPL27, RPL27A, RPL28, RPL29, RPL30, RPL31, RPL32, RPL35, RPL36, RPL37A, RPL4, RPL5, RPL8, RPLP0, RPLP2, RPN1, RPN2, RPS10, RPS13, RPS14, RPS15, RPS15A, RPS16, RPS17, RPS18, RPS20, RPS21, RPS23, RPS25, RPS27A, RPS28, RPS29, RPS3, RPS3A, RPS4X, RPS5, RPS6, RPS6KA1, RPS7, RPS9, RPSA, RUVBL1, SART1, SET, SIAH1, SIL1, SIRT3, SLC16A1, SLC25A5, SNW1, SOD1, SPP1, SQSTM1, SREK1, SRRM2, SRSF9, STAU1, STIP1, STK33, STUB1, SURF2, SYNCRIP, TAP1, TAPBP, TARDBP, TBP, TKT, TMEM258, TNRC6A, TOB1, TOMM34, TOR1A, TPI1, TRAP1, TRAPPC2, TRIM21, TRIM8, TSG101, TTC4, TUBA1A, TUFM, TXN, UBA52, UBE3A, UBL4A, UBQLN4, UBXN4, UCHL5, UQCRB, UQCRC2, UQCRFS1, UQCRQ, USP10, USP50, VAPB, VCP, WDR12, WWOX, YBX1, YES1, YWHAB, YWHAE, YWHAG, YWHAZ, ZFP36

Column: 41598_2020_60127_MOESM2_ESM.xlsx-Supplementary_Table_S3-LUAD
Caption: Supplementary Information 2
Genes (732): ABL1, ABL2, ACTL6A, ACTR3, ACTR3B, AHNAK, AIRE, AKAP13, AKT1, ALDOA, ALK, ALYREF, ANKRD13D, ANKZF1, ANP32A, ANP32B, ANXA5, APBB1, APC, APEX1, APH1A, ARAF, ARFGEF1, ARHGDIA, ARHGEF11, ARPC1B, ARPC2, ARPC5, ARPC5L, ASPSCR1, ATM, ATP6AP1, ATP6AP2, ATXN1, ATXN3, AURKA, AURKB, AXIN1, BAD, BAG1, BAG3, BAIAP2, BANF1, BARD1, BCAR1, BCL2L1, BCL2L11, BRAF, BRD8, BSG, BTRC, C1QBP, CALR, CALU, CAPN1, CAPZA2, CAPZB, CARD11, CBLL1, CBX1, CBX5, CBX7, CCNA2, CCNB1, CCT2, CCT3, CCT5, CCT6A, CCT6B, CCT7, CCT8, CD2AP, CD9, CDC20, CDC25C, CDC27, CDC42, CDC5L, CDH1, CDH3, CDH5, CDK1, CDK11B, CDK16, CDK2, CDK5, CDKN1A, CDKN1C, CDKN2A, CDR2, CDT1, CEBPB, CENPA, CFL1, CGN, CHAF1A, CHD3, CHM, CHML, CHTOP, CLASP1, COL1A1, COPG1, COPG2, COPS5, COPZ2, CREBBP, CRTC2, CSE1L, CSNK2A1, CTCF, CTNNA1, CTNNB1, CTR9, CUL1, CUL2, CUL3, CUL7, DAXX, DBN1, DCTN2, DDIT4, DDX21, DDX23, DDX24, DDX3X, DDX5, DERL1, DERL2, DFFA, DHDDS, DHFR, DHX58, DHX9, DLD, DNAJB4, DNM1L, DOT1L, DSG2, E2F1, EBNA1BP2, ECE1, ECHS1, EDC3, EED, EEF1A1, EEF1G, EGLN1, EIF2AK2, EIF2S2, EIF3B, EIF3C, EIF3E, EIF3F, EIF3G, EIF3I, EIF3L, EIF3M, EIF4A3, EIF4E, EIF4G1, EIF4H, EIF6, ELAVL1, ELF4, EMD, ENO1, EP300, EP400, EPC2, ERC1, ERH, ERLEC1, ERLIN2, EWSR1, EXOSC10, EXOSC2, EZR, FAF1, FAF2, FAM53C, FANCD2, FANCL, FBXO6, FBXO7, FBXW8, FCHSD2, FEN1, FES, FLOT1, FOXRED2, FURIN, FUS, G3BP1, GADD45B, GADD45GIP1, GANAB, GAPDH, GBF1, GCH1, GDI1, GDI2, GEMIN5, GGH, GNAS, GOLGA5, GRB2, GTF2I, GTPBP4, H1-0, H1-10, H1-2, H2AX, H2AZ1, H2BC12, H2BC21, H3C1, H3C14, H3C6, H4C1, HDAC1, HDAC10, HDAC2, HDAC3, HDAC4, HDAC5, HDAC6, HDGF, HERC2, HINT1, HIRA, HJURP, HMG20B, HMGA1, HMGN1, HNRNPA1, HNRNPA2B1, HNRNPAB, HNRNPD, HNRNPF, HNRNPH1, HNRNPK, HNRNPM, HNRNPR, HNRNPU, HNRNPUL1, HP1BP3, HSP90AB1, HSP90B1, HSPA5, HSPB1, HSPD1, HSPE1, HTRA2, HTT, HUWE1, IFIT1, IGBP1, IGF1R, IGF2BP3, ILF2, ILF3, INSIG2, IQGAP1, IRF1, IRF2, IRF7, IRS2, IRS4, ISG15, ITCH, ITGA3, ITGAV, JUN, JUP, KAT5, KAT7, KCTD13, KDELR1, KEAP1, KIAA0930, KIAA1549, KIF23, KIF5B, KLC4, KLF5, KLF6, KMT2A, KPNA1, KPNA7, KPNB1, KRT18, LAPTM4B, LARP1, LCOR, LDHA, LDHB, LEO1, LGALS3, LGALS3BP, LGALS8, LIG1, LIG4, LIMK1, LMNA, LONP2, LSM2, LSM6, LUC7L2, MAGED2, MAP2K7, MAP3K2, MAP3K4, MAP3K5, MAPKAPK2, MARCKSL1, MCM5, MDM2, MDM4, MEN1, MKNK1, MMP14, MMP3, MORF4L1, MORF4L2, MRPL2, MRPL22, MRPL24, MRPL44, MRPS7, MSH6, MSN, MTA2, MUC1, MX1, MYB, MYBBP1A, MYC, MYO6, NAP1L1, NAP1L4, NCAPH, NCBP1, NCSTN, NDRG1, NEDD1, NEDD4, NEDD4L, NF1, NF2, NFE2L2, NFKBIA, NGLY1, NONO, NOP56, NPC2, NPLOC4, NPM1, NPM3, NQO1, NR2C1, NR3C1, NR4A1, NSD1, NSFL1C, NSUN2, NUCLEOLIN, NXF1, OAS3, OPTN, OS9, OSBPL3, OTUD7B, OTULIN, P4HB, PA2G4, PABPC1, PACS1, PAF1, PAK1, PAK4, PALB2, PARK7, PARP1, PARPBP, PAX3, PAXIP1, PCBP1, PCNA, PDCD4, PDCL3, PDIA3, PDIA4, PDIA6, PFDN1, PFDN2, PFDN6, PGK1, PHB1, PHB2, PHF12, PIDD1, PKM, PKN1, PKP4, PLAA, PLCG1, PLEC, PLXNB2, PMS2, POC1A, POLA1, POLB, POLD1, POLD2, POLD3, POLH, POMP, POU2F1, POU5F1, PPIA, PPM1B, PPP1R15A, PPP2CA, PPP2CB, PPP4C, PRDX1, PRDX2, PRDX4, PRDX5, PRDX6, PRKACA, PRKCI, PRKCSH, PRKDC, PRMT6, PRPF19, PRPF31, PRPF6, PSENEN, PSIP1, PSMA1, PSMA2, PSMA3, PSMA4, PSMA5, PSMA6, PSMA7, PSMB1, PSMB2, PSMB3, PSMB6, PSMB7, PSMB8, PSMC1, PSMC2, PSMC3, PSMC4, PSMC5, PSMC6, PSMD1, PSMD12, PSMD13, PSMD14, PSMD2, PSMD3, PSMD4, PSMD5, PSMD6, PSMD7, PSMD8, PSME1, PSME3, PSME4, PSMG2, PSPC1, PTBP1, PTMA, PTOV1, PTPN11, PTPN3, PUF60, RAB11A, RAB11FIP2, RAB1A, RAB1B, RAB25, RAB5A, RAB7A, RAB9A, RABAC1, RACGAP1, RAD18, RAD21, RAD23B, RAD50, RAF1, RASSF2, RASSF5, RB1, RBBP7, RBBP8, RBM39, RELA, REM1, REV1, RFC1, RFC2, RFC3, RFC4, RFC5, RGCC, RIC8B, RMDN3, RNF181, RNF31, RNF43, RPA1, RPA2, RPAP3, RPL10, RPL10A, RPL11, RPL12, RPL13, RPL14, RPL18, RPL18A, RPL19, RPL21, RPL23, RPL24, RPL27, RPL27A, RPL28, RPL3, RPL30, RPL31, RPL34, RPL36, RPL37A, RPL5, RPL6, RPL8, RPLP0, RPLP2, RPN1, RPN2, RPS12, RPS14, RPS15, RPS15A, RPS16, RPS20, RPS23, RPS25, RPS28, RPS3, RPS3A, RPS4X, RPS5, RPS6, RPS7, RPSA, RPTOR, RRAS, RRP1B, RRS1, RSL1D1, RUSC2, RUVBL1, S100A10, S100A11, S100A14, S100A16, S100P, SAMD4B, SEL1L, SENP3, SENP7, SERPINA1, SERPINB5, SERTAD2, SET, SETBP1, SETDB1, SF3A2, SF3A3, SF3B1, SF3B3, SFPQ, SIK3, SIN3B, SIRT3, SIRT6, SKP1, SKP2, SLC12A2, SMAD7, SMARCA4, SMARCAD1, SMARCB1, SMARCD1, SMN1, SNRNP200, SNRNP70, SNRPA1, SNRPD1, SNRPD2, SNRPD3, SNRPG, SNW1, SON, SORBS1, SP1, SPTBN1, SQSTM1, SRSF1, SSB, STAU1, STRN, STRN3, STT3B, STUB1, SUMO2, SURF4, SVIP, SYNC, SYNCRIP, SYVN1, TAF1A, TAPBP, TARDBP, TDG, TFAP4, THAP7, THUMPD3, TIMP2, TJP2, TKT, TMED10, TMED2, TMED3, TMED4, TMED9, TMPO, TNFAIP3, TNFRSF21, TOMM20, TOMM22, TOMM40, TOP1, TP53, TP63, TPI1, TRA2B, TRAF2, TRAIP, TREX1, TRIM25, TRIM28, TRIM5, TRMT112, TSN, TSSC4, TUBA1A, TUBA1B, TUBB, TUBG1, TUFM, TXN, TXNIP, TXNRD1, U2AF2, UBC, UBE2D1, UBE2D2, UBE2D3, UBE2E1, UBE2I, UBE2N, UBE4B, UBQLN1, UBXN2A, UBXN6, UBXN7, UBXN8, UCHL5, UFM1, UNC93B1, UQCRH, URI1, USP1, USP10, USP13, USP7, UXT, VAPA, VBP1, VCL, VCP, VCPKMT, VDAC1, VDAC2, VIM, VMA22, WAC, WDR12, WRN, XPNPEP3, XPO1, XRCC1, XRCC6, YAE1, YAP1, YBX1, YOD1, YWHAB, YWHAE, YWHAG, YWHAQ, YWHAZ, YY1, ZBTB1, ZC3HAV1, ZFAND2B, ZFP36, ZFR, ZNF382, ZNF622, ZNF668, ZNF689

Column: 41598_2020_60127_MOESM2_ESM.xlsx-Supplementary_Table_S3-LUSC
Caption: Supplementary Information 2
Genes (1054): ABL1, ACTL6A, ACTR2, ACTR3, ACTR3B, ADRM1, AHCY, AIMP2, AIRE, AKAP13, AKAP9, AKT1, ALDOA, ALK, ALYREF, AMFR, ANAPC11, ANAPC2, ANKRD13D, ANKRD40, ANKZF1, ANP32A, ANP32B, ANXA2, ANXA5, APBB1, APBB3, APC, APEX1, APH1A, APLF, APLP2, APRT, ARAF, ARCN1, ARFGEF1, ARHGDIA, ARHGEF11, ARPC1A, ARPC1B, ARPC2, ARPC5, ARPC5L, ASPSCR1, ATF3, ATF4, ATM, ATP1A1, ATP6AP1, ATP6AP2, ATXN1, ATXN3, AUP1, AURKA, AURKB, BAD, BAG1, BAG3, BAG4, BAG6, BAIAP2, BANF1, BAP1, BARD1, BAX, BAZ1A, BCAP31, BCAR1, BCAS2, BCL2L1, BCL2L11, BMPR1A, BRAF, BRD7, BRD8, BSG, BTRC, BUB3, BUD31, C1orf50, CALR, CALU, CANX, CAPN1, CAPZA2, CASK, CBLL1, CBR1, CBR3, CBX1, CBX3, CBX5, CBX7, CCDC8, CCDC85B, CCDC97, CCNA2, CCNB1, CCND1, CCT2, CCT3, CCT5, CCT6A, CCT6B, CCT7, CCT8, CD74, CDC20, CDC25C, CDC27, CDC34, CDC42, CDC5L, CDC6, CDC7, CDH1, CDH3, CDH5, CDK1, CDK11B, CDK16, CDK2, CDK4, CDK5, CDK5RAP2, CDK7, CDK9, CDKN1A, CDKN1B, CDKN1C, CDKN2A, CDR2, CDT1, CEBPB, CEP55, CEP68, CEP70, CGN, CHAF1A, CHD1L, CHD3, CHEK2, CHM, CHML, CHTOP, CIAO2B, CITED2, CKS2, CLASP1, CLOCK, CLTA, CLTB, COIL, COL1A1, COPA, COPB1, COPB2, COPE, COPG1, COPG2, COPS2, COPS5, COPZ2, CORO1C, COX4I1, COX5A, COX6B1, CREBBP, CRTC2, CSDE1, CSE1L, CSNK2A1, CSTF2, CTNNA1, CTNNB1, CTNNBL1, CTR9, CTTN, CUL1, CUL2, CUL3, CUL7, CYC1, CYLD, DAXX, DBN1, DCAF11, DCTN2, DDIT4, DDX23, DDX27, DDX39B, DDX3X, DDX5, DDX56, DERL1, DERL2, DFFA, DHDDS, DHFR, DHX58, DHX9, DIMT1, DLD, DLST, DNAJB1, DNAJB4, DNAJB6, DNM1L, DSG2, E2F1, EBNA1BP2, ECE1, ECHS1, EDC3, EED, EEF1A1, EEF1G, EEF2, EFTUD2, EGLN1, EHF, EIF2AK2, EIF2AK3, EIF2S1, EIF2S2, EIF2S3, EIF3A, EIF3B, EIF3C, EIF3D, EIF3E, EIF3F, EIF3G, EIF3H, EIF3I, EIF3K, EIF3L, EIF3M, EIF4A2, EIF4A3, EIF4B, EIF4E, EIF4EBP1, EIF4G1, EIF5A, EIF6, ELAVL1, EMD, EME1, ENO1, EP300, EP400, EPC2, ERC1, ERH, ERLEC1, ERLIN2, EWSR1, EXOC7, EXOSC10, EXOSC2, EZR, F11R, FAF1, FAF2, FAM53C, FANCD2, FANCL, FBXO6, FBXO7, FBXW7, FBXW8, FCHSD2, FEN1, FES, FKBP8, FLCN, FLOT2, FN1, FOS, FOXRED2, FSCN1, FTSJ3, FURIN, FUS, G3BP1, G6PD, GADD45B, GADD45GIP1, GANAB, GAPDH, GAS2L1, GBF1, GCC1, GCH1, GDI1, GDI2, GEMIN2, GEMIN5, GEMIN6, GGH, GNA11, GNAS, GOLGA5, GOLGB1, GPI, GPRC5A, GRB2, GTF2F1, GTF2I, GTF3C5, GTPBP4, H1-0, H1-10, H1-2, H2AX, H2AZ1, H2BC12, H2BC21, H3C1, H3C14, H3C6, H4C1, HARS1, HDAC1, HDAC10, HDAC2, HDAC3, HDAC4, HDAC5, HDAC6, HDAC9, HDGF, HERPUD1, HFE, HIRA, HMG20B, HMGA1, HMGN1, HNRNPA1, HNRNPA2B1, HNRNPA3, HNRNPAB, HNRNPC, HNRNPD, HNRNPH1, HNRNPK, HNRNPR, HNRNPU, HNRNPUL1, HOXB7, HSD17B10, HSP90AB1, HSP90B1, HSPA1B, HSPA5, HSPA6, HSPB1, HSPD1, HSPE1, HTRA2, HTT, HUWE1, IFIT1, IGBP1, IGF1R, IGF2BP3, IKBKG, ILF2, ILF3, INSIG2, INTS6, IQGAP1, IRAK1, IRF1, IRF2, IRF7, IRS2, IRS4, ISG15, ISY1, ITCH, ITGAV, IVNS1ABP, JKAMP, JUN, JUNB, JUP, KAT2A, KAT5, KAT7, KCTD13, KDELR1, KEAP1, KHSRP, KIAA0930, KIAA1549, KIF23, KIF5B, KLC4, KLF5, KLF6, KMT2A, KNSTRN, KPNA1, KPNA2, KPNA3, KPNA4, KPNA7, KPNB1, KRT17, KRT18, LAPTM4B, LARP1, LARS1, LCOR, LDHA, LDHB, LEO1, LGALS3, LGALS3BP, LIG1, LIG3, LIG4, LIMK1, LMAN1, LMNA, LONP2, LPCAT1, LSM2, LSM6, LUC7L2, LZTS2, MACROD1, MAD1L1, MAD2L2, MAFG, MAGED2, MAP2K7, MAP3K2, MAP3K4, MAP3K5, MAPK1, MAPK3, MAPK7, MAPKAPK2, MAPRE1, MBIP, MCL1, MCM5, MCM7, MCM9, MCMBP, MDC1, MDH2, MDM2, MDM4, MEN1, MEPCE, MIF, MKNK1, MKNK2, MLF2, MLH1, MMGT1, MMP14, MMP3, MORF4L1, MORF4L2, MRPL10, MRPL12, MRPL2, MRPL22, MRPL24, MRPL28, MRPL3, MRPL37, MRPL39, MRPL4, MRPL41, MRPL42, MRPL44, MRPL50, MRPL51, MRPL9, MRPS7, MSH6, MTA2, MTOR, MTUS2, MUC1, MX1, MYB, MYBBP1A, MYC, MYO6, NAA15, NAA50, NAP1L4, NAV1, NCAPH, NCBP1, NCOA6, NCOR2, NCSTN, NDRG1, NDUFA12, NDUFA2, NDUFA7, NDUFA9, NDUFAF1, NDUFB10, NDUFB11, NDUFB4, NDUFB8, NDUFS3, NDUFS4, NDUFS5, NDUFS6, NDUFV2, NDUFV3, NEDD1, NEDD4, NEDD4L, NF1, NF2, NFE2L1, NFE2L2, NFKB2, NFKBIA, NGLY1, NHERF1, NIPSNAP3A, NME1, NONO, NOP56, NOP58, NPC2, NPLOC4, NPM1, NPM3, NQO1, NR2C1, NR3C1, NR4A1, NSFL1C, NUCLEOLIN, NUP153, NUP50, NXF1, OAS3, OFD1, OPTN, ORC2, ORC3, ORC4, OS9, OSBPL3, OTUD7B, OTULIN, P4HA2, P4HB, PA2G4, PAAF1, PABPC1, PAF1, PAK4, PALB2, PARK7, PARP1, PARPBP, PAX3, PAXIP1, PCBP1, PCNA, PDCD4, PDCL3, PDIA3, PDIA4, PDIA6, PEX14, PFDN1, PFDN2, PFDN5, PFDN6, PFN2, PGK1, PHB1, PHB2, PHF12, PIAS1, PIDD1, PKM, PKN1, PKP3, PKP4, PLAA, PLD2, PLEC, PLRG1, PLXNB2, PML, PMS2, POC1A, POLA1, POLB, POLD1, POLD2, POLD3, POLH, POMP, POU2F1, POU5F1, PPFIA1, PPIA, PPIB, PPM1B, PPP1CB, PPP1R10, PPP1R11, PPP1R12A, PPP1R12C, PPP1R13B, PPP1R15A, PPP1R7, PPP1R8, PPP2CA, PPP2CB, PPP4C, PPT1, PRDX1, PRDX2, PRDX3, PRDX4, PRDX5, PRDX6, PRKACA, PRKACB, PRKCD, PRKCI, PRKCSH, PRKDC, PRMT1, PRMT6, PRPF19, PRPF31, PRPF4, PRPF40A, PRPF6, PRPF8, PSENEN, PSIP1, PSMA1, PSMA2, PSMA3, PSMA4, PSMA5, PSMA6, PSMA7, PSMB1, PSMB2, PSMB3, PSMB6, PSMB7, PSMB8, PSMC1, PSMC2, PSMC3, PSMC4, PSMC5, PSMC6, PSMD1, PSMD10, PSMD12, PSMD13, PSMD14, PSMD2, PSMD3, PSMD4, PSMD5, PSMD6, PSMD7, PSMD8, PSMD9, PSME1, PSME3, PSME4, PSMG2, PSPC1, PTBP1, PTK2, PTMA, PTPN11, PTPN3, PTPRF, PUF60, RAB10, RAB11A, RAB11FIP2, RAB1A, RAB1B, RAB25, RAB2A, RAB5A, RAB7A, RAB9A, RABAC1, RABIF, RACGAP1, RAD18, RAD21, RAD23A, RAD23B, RAD50, RAF1, RALY, RASSF2, RB1, RBBP7, RBBP8, RBM10, RBM15, RBM39, RBM41, RBM5, RCC2, RECQL, RELA, REM1, REV1, RFC1, RFC2, RFC3, RFC4, RFC5, RGCC, RIF1, RMDN3, RNF111, RNF187, RNF19A, RNF31, RNF43, RPA1, RPA2, RPA3, RPAP3, RPL10, RPL10A, RPL10L, RPL11, RPL12, RPL13, RPL14, RPL18, RPL18A, RPL19, RPL21, RPL23, RPL24, RPL27, RPL28, RPL3, RPL30, RPL31, RPL34, RPL36, RPL37A, RPL5, RPL6, RPL8, RPLP0, RPLP2, RPN1, RPN2, RPS12, RPS14, RPS15, RPS15A, RPS16, RPS17, RPS20, RPS23, RPS25, RPS29, RPS3, RPS3A, RPS4X, RPS5, RPS6, RPS7, RPS9, RPSA, RPTOR, RRP1B, RRS1, RSL1D1, RUSC2, RUVBL1, RXRA, S100A11, S100A14, S100A16, SAMD4B, SART3, SCD, SEC61B, SEL1L, SENP2, SENP3, SENP7, SERPINA1, SERPINH1, SERTAD2, SET, SETBP1, SETDB1, SF3A1, SF3A2, SF3A3, SF3B1, SF3B2, SF3B3, SF3B4, SF3B5, SF3B6, SFPQ, SGK1, SGTA, SH2D4A, SIK3, SIMC1, SIN3B, SIRT3, SIRT6, SKP1, SKP2, SLBP, SLC12A2, SLC1A5, SLX4, SLX4IP, SMAD2, SMAD3, SMAD7, SMARCA4, SMARCAD1, SMARCB1, SMARCD1, SMN1, SMN2, SMURF1, SMURF2, SNCAIP, SNRNP200, SNRNP70, SNRPA1, SNRPB, SNRPC, SNRPD1, SNRPD2, SNRPD3, SNRPG, SNW1, SON, SOX4, SP1, SP100, SPTBN1, SRPK1, SRRM1, SRRM2, SRSF1, SS18L1, SSB, ST13, STAU1, STIP1, STOML2, STRAP, STRN, STRN3, STUB1, SUCO, SUMO2, SUPT16H, SVIP, SYNC, SYNCRIP, SYVN1, SZRD1, TAF10, TAF1A, TARDBP, TCP11L2, TDG, TERF2, TFAP4, TFRC, THAP7, THOC2, THOC3, THOC6, THOC7, THUMPD3, TIMP2, TJP1, TJP2, TKT, TMED10, TMED2, TMED3, TMED4, TMED9, TMPO, TNC, TNFAIP3, TNFRSF1A, TOMM20, TOMM22, TOMM34, TOMM40, TOP1, TOX4, TP53, TP53BP1, TP53BP2, TP63, TPI1, TRA2B, TRAF2, TRAF4, TRAIP, TRAM1, TRAP1, TRAPPC1, TRAPPC12, TRAPPC2L, TRAPPC3, TREX1, TRIM23, TRIM25, TRIM27, TRIM28, TRIM29, TRIM35, TRIM5, TRMT112, TSC22D3, TSG101, TSN, TSSC4, TUBA1A, TUBA1B, TUBA1C, TUBB, TUBB6, TUBG1, TUFM, TXN, TXNDC9, TXNIP, TXNL1, TXNRD1, U2AF1, U2AF2, UBA1, UBB, UBC, UBE2C, UBE2D1, UBE2D2, UBE2D3, UBE2E1, UBE2E2, UBE2E3, UBE2G2, UBE2I, UBE2K, UBE2L3, UBE2N, UBE2W, UBE3A, UBE3C, UBE4B, UBLCP1, UBQLN1, UBQLN2, UBQLN4, UBTD2, UBXN1, UBXN2A, UBXN4, UBXN6, UBXN7, UBXN8, UCHL5, UFM1, UIMC1, UMPS, UQCRB, UQCRC2, UQCRFS1, UQCRH, URI1, USP1, USP10, USP13, USP14, USP25, USP28, USP7, UXT, VAPA, VASP, VBP1, VCL, VCP, VCPKMT, VDAC1, VDAC2, VIM, VMA22, WAC, WDR1, WDR12, WDR83, WRN, WWP1, XPNPEP3, XPO1, XRCC1, XRCC5, XRCC6, YAE1, YAP1, YBX1, YOD1, YWHAB, YWHAE, YWHAG, YWHAQ, YWHAZ, ZBTB1, ZC3HAV1, ZFAND2B, ZFP36, ZFR, ZMYM2, ZNF382, ZNF622, ZNF689, ZNRD2

Column: 41598_2020_60127_MOESM2_ESM.xlsx-Supplementary_Table_S3-PRAD
Caption: Supplementary Information 2
Genes (94): AARSD1, ADRB2, AKAP9, AKT1, APC, AR, ARHGEF7, CALM1, CCM2, CCP110, CDC5L, CDK5RAP2, CEP170, CLASP1, CLIP1, CREB3L1, CSNK2A1, CSNK2B, CTNNB1, CYLD, DAG1, DAPK1, DCTN1, DCTN2, DDX5, DNAJA4, ECH1, FAP, FKBP5, FKBP8, GAS2L1, GEM, H2AX, HDAC6, HSP90AB1, HSPA8, HTRA2, HYPK, IQGAP1, IRS4, KAT2B, KLHL21, KRAS, MACF1, MAP2, MAPRE1, MAPRE3, MCCC1, MCCC2, MRPL10, MRPL13, MRPL28, MRPL3, MRPL41, MRPL42, MRPL44, MRPL50, MRPL55, MRPL9, MTUS2, NAV1, NCOA6, NONO, OFD1, PDLIM5, POU5F1, PPP1R13L, PRKAB2, PRKACA, PRKACB, PRKCB, PXN, RALA, RGS10, RRAD, SLC9A1, SMURF1, SPTAN1, STARD13, STAT3, STAU1, STOM, TLN1, TMED10, TMED9, TRIM28, TUBA1A, TUBB, TUBB4B, TUBB6, UBE3A, VSTM2L, YWHAE, YWHAQ

Column: 41598_2020_60127_MOESM2_ESM.xlsx-Supplementary_Table_S3-STAD
Caption: Supplementary Information 2
Genes (437): ABL1, ACVR1B, ADAR, AHSA1, AIP, AIRE, AKAP13, AKAP8, AKT1, AMFR, ANAPC5, ANXA5, ARAF, ARHGDIA, AURKB, BAD, BCAP31, BCAR1, BRAF, BRCA1, CACYBP, CANX, CCAR2, CCDC117, CCNA2, CCNB1, CCT2, CCT6A, CDC25C, CDC37, CDC37L1, CDC5L, CDK11B, CDK16, CDK5, CDK7, CDK9, CDKN1A, CDKN2A, CDT1, CENPA, CGN, CHAF1A, CHM, CHORDC1, CHST15, CHUK, CLNS1A, COL1A1, COL1A2, COPS5, CPSF6, CREBBP, CSNK2A1, CTCF, CTNNB1, CTSB, CYLD, DACT1, DAP3, DCTN2, DDOST, DDX1, DDX21, DDX24, DDX3X, DDX5, DFFA, DHX30, DHX36, DHX9, DKC1, DLD, DNAJB11, DNAJB4, DNAJC10, DNM1L, DOT1L, EDC3, EEF1A1, EGLN1, EIF2AK2, EIF2AK3, EIF2S2, EIF3E, EIF4B, EIF4G1, EIF5A, ELAVL1, ELF4, EMD, ENO1, EP300, EPB41L2, ERLEC1, ERLIN2, ERN1, EWSR1, EZR, FAF1, FAM120A, FAM53C, FANCC, FANCD2, FANCL, FBXO6, FEN1, FIP1L1, FKBP1A, FKBP4, FKBP5, FOXK1, FOXO3, FRMD6, FRYL, FUS, G3BP1, GADD45GIP1, GAPDH, GAPVD1, GAR1, GCH1, GDI1, GLMN, GNAI2, GRB2, GSPT1, GTPBP4, H2AC4, H2AX, H2BC21, H3C1, H3C14, H3C6, H4C1, HDAC1, HDAC4, HDAC6, HDGF, HGH1, HJURP, HMGA1, HMGA2, HMGN1, HNRNPA1, HNRNPA3, HNRNPC, HNRNPD, HNRNPDL, HNRNPH1, HNRNPH2, HNRNPK, HNRNPL, HNRNPM, HNRNPR, HNRNPU, HNRNPUL2, HSF1, HSP90AB1, HSP90B1, HSPA1A, HSPA5, HSPD1, HUS1, HUWE1, IGF2BP2, ILF3, IRF1, IRS2, IRS4, JUP, KCTD13, KDELR1, KEAP1, KHSRP, KIAA0930, KIF23, KIF5B, KLC1, KLC4, KPNA1, LARP1, LARP7, LDHA, LDHB, LIG1, LIG4, LIMK1, LMAN1, LMNA, LRPPRC, MAP2K2, MAP3K2, MAP3K5, MAP4, MAPK1, MAPK7, MAPKAPK2, MARCKSL1, MARK2, MARK3, MATR3, MCM5, MDM2, MDM4, MEPCE, METTL21A, MLH1, MLLT3, MLXIP, MPRIP, MRPL1, MRPL15, MRPL3, MRPL37, MRPL44, MRPS22, MRPS23, MRPS27, MRPS35, MRPS7, MRPS9, MSH6, MTOR, MUC1, MYBBP1A, NAF1, NAP1L4, NCBP1, NCKAP1, NDRG1, NFX1, NGRN, NHERF1, NONO, NOP10, NOP56, NPM1, NPM3, NSUN2, OS9, OSBPL3, P4HB, PA2G4, PABPC1, PABPC4, PAIP1, PAIP2, PAK4, PAN3, PARP1, PARPBP, PAWR, PAXIP1, PCBP1, PCBP2, PCNA, PDGFB, PDHA1, PDIA3, PIDD1, PIK3R1, PKM, PLCG1, PML, PMS2, POLA1, POLB, POLD1, POLD2, POLD3, POLH, PPIA, PPP5C, PRKACA, PRKCI, PRKDC, PRMT1, PRMT5, PRPF19, PSMA3, PSMC4, PSMD9, PTBP1, PTCD1, PTCD3, PTGES3, PTPN14, PTPN3, PTPN4, RAB11A, RAB1A, RAB2A, RAB5A, RAB5B, RAB7A, RACGAP1, RAD18, RAD21, RAF1, RALY, RB1, RBBP8, RBM14, RBM3, RBM8A, RBMX, RELA, REM1, REV1, RFC1, RFC2, RFC3, RFC4, RFC5, RHEB, RHOH, RMDN3, RNF115, RNF14, RNF8, RPA1, RPL10, RPL10A, RPL23, RPL24, RPL3, RPL5, RPL8, RPL9, RPLP0, RPN1, RPN2, RPS15A, RPS16, RPS21, RPS25, RPS28, RPS3, RPS3A, RPS4X, RPS5, RPS6, RPS6KA1, RPS6KB2, RPSA, RPTOR, RRP1B, RSL1D1, S100A10, SAFB, SAMD4A, SAMD4B, SERPINB5, SF3A2, SFPQ, SIK3, SIL1, SKP2, SMARCAD1, SMN1, SMN2, SNRNP200, SNRPB, SNRPD3, SNW1, SOD1, SP1, SQSTM1, SRRM1, SRRM2, SRSF1, STAT3, STAU1, STIP1, STK33, STUB1, SUGP2, SYNCRIP, TAP1, TARDBP, TDG, TFAP4, TGFBR1, TJP2, TMEM258, TNFAIP3, TNRC6A, TOB1, TOMM34, TOR1A, TP53, TPI1, TRA2B, TRAIP, TRIM25, TRIM32, TRIM35, TRIM8, TSC1, TSG101, TTC4, TUBA1A, TUBA1B, TUBA1C, TUBB, TUBG1, TXN, U2AF2, UBL4A, UBQLN2, UBQLN4, UBXN4, UCHL5, UPF1, USP1, USP10, USP50, USP8, VAPB, VCP, XPO1, XRCC1, XRN2, YAP1, YBX1, YWHAB, YWHAE, YWHAG, YWHAH, YWHAQ, YWHAZ, YY1, ZFP36, ZFR, ZNF326, ZNF668

Column: 41598_2020_60127_MOESM2_ESM.xlsx-Supplementary_Table_S3-THCA
Caption: Supplementary Information 2
Genes (242): ABLIM1, ADRM1, AGAP1, AIRE, ANXA5, AP1B1, AP1G1, AP2A1, AP2A2, AP2B1, AP2M1, AP4E1, ARAF, ARF1, ARFGAP1, ARHGDIA, ARHGEF11, ARL6IP5, ASAP1, ATF4, ATM, ATP2A2, ATXN10, ATXN3, BANF1, BCR, BMP2K, BRCA1, BTRC, CALR, CANX, CBL, CBX1, CBX3, CBX5, CCNB1, CCND1, CCND3, CCNDBP1, CD44, CD9, CDC37L1, CDH1, CDK1, CDK2, CDK4, CDKN1A, CDKN1B, CDKN1C, CDKN2A, CETN2, CHD3, CHMP2A, CHMP3, CHRM3, CLINT1, CLTA, CLTB, CLTC, COPB1, CRABP2, CTNNB1, CUL1, DAD1, DCC, DEPTOR, DTNBP1, DUSP6, E2F1, ECE1, EP300, EPS15, EPS15L1, EZR, FADD, FASLG, FBXO31, FBXW8, FCHO2, FES, FGFR1, FKBP4, FN1, GAPDH, GDI2, GGA1, GGA3, GLMN, GNB2, GNG2, GRB2, GSN, GSTP1, GTF2I, HBB, HDAC1, HDAC10, HDAC3, HGF, HGS, HSPB1, HSPG2, HTRA2, IFNAR1, IGBP1, IRF1, IRF7, ITGA3, JUN, KCNQ1, KIAA1549, KPNA2, KRT19, LDOC1, LGALS3, LGALS8, LMNA, MAD2L2, MAGEE1, MAPK1, MAPK3, MCL1, MCM3, MCM7, MDM2, MET, MSN, MYB, NCK1, NCOA1, NCOR1, NF2, NFE2L2, NGLY1, NHERF2, NKX2-1, NONO, NPM1, NR2C1, NR3C1, NR4A1, NUDC, NUMB, P4HB, PAX3, PAX8, PAXIP1, PCNA, PDCL, PDIA3, PEG10, PFDN5, PIK3R1, PKM, PLD2, PLXNB2, PNMA1, PNN, POU5F1, PPIB, PPID, PPP1CA, PPP1R15A, PPP4C, PSMA1, PSMB7, PSMC2, PSMC6, PSMD1, PSMD2, PSMD4, RAD23A, RAD23B, RAF1, RALGDS, RANBP9, RASSF5, RB1, RPL21, RPL36, RPL37A, RPN2, RPS15, RPS15A, RPS17, RPS23, RPS27A, RPS29, RPS4X, RPSA, RPTOR, RRAS, S100A1, S100B, SENP7, SERTAD2, SHC1, SIRT1, SKP1, SLC12A2, SLC1A1, SMAD1, SMARCAD1, SOCS1, STAMBP, STAT3, STON2, SUMO1, SYNJ1, TAF1, TAP1, TAPBP, TASOR2, TLN1, TNC, TRIB3, TRIM25, TRIM28, TRIM5, TUBB, UBC, UBE2I, UBE3A, UBQLN1, UPF3A, URI1, USP2, USP5, UXT, VCAN, VIM, VPS11, VPS4A, XPC, ZBTB1, ZCCHC12, ZNF10, ZNF197, ZNF274, ZNF354A, ZNF382, ZNF689
